Paper: PMC12604370
Gene lists read by software from the paper's tables and supplementary files (Rummagene). Names were converted to human gene symbols, whatever the organism studied; row order is not kept.

Column: 12967_2025_Article_7318.nxml-Table_1-Name
Genes (10): NCALD, FAM131B, MCCC1, GRHPR, CPNE6, LZIC, PIN1, PC, PCCA, L3HYPDH

Column: 12967_2025_7318_MOESM1_ESM.docx-0-Primer_name
Genes (5): PIN1, MCCC1, PCCA, CPNE6, GRHPR
